Paper: PMC6470208 (part 7 of 8)
Gene lists read by software from the paper's tables and supplementary files (Rummagene). Names were converted to human gene symbols, whatever the organism studied; row order is not kept.

Column: 41598_2019_42485_MOESM2_ESM.xlsx-Sheet1-Unnamed_5
Caption: GEO**2**  Dataset 1
Genes (2453): VAMP8 SEC11A GTF3C5 TMBIM1 PLCB1 MT-CO1 TUB ZNF691 NOCT RRBP1 SDHAF4 SAXO5 HEXD PTH1R PCLAF VWA1 UQCRFS1 SLCO1A2 ERMP1 FAM124A PPP4R3A RNF123 IGFBP7 GBGT1 DNAJC9 SUB1 NUDT16 SLC16A4 SRRM1 KCTD1 NDUFAF5 NDN TMC8 FRY OMA1 CP CLEC14A KHDRBS2 SAR1B TRUB1 CDH22 CWF19L2 EPHB4 INKA2 REEP1 CHD4 P2RX4 LHFPL4 NAALADL1 ZNF223 AFG3L2 MAP1LC3B2 ST18 PPFIBP2 LARGE1 HLA-DRA CYFIP2 TRA2A NRAP MDM2 EIF2A RGS3 SLC25A28 DDX39A PARP6 CAPS H3-3A KYAT3 SHANK1 PCDHB16 IFNGR1 PHACTR1 CCSAP CNDP2 KCNIP4 ADIPOR2 RIT2 SMARCC1 EGFL8 SLC38A2 CCNY SHMT1 GAS1 ALDH1L2 GARIN2 GPR155 MKRN2 KMT5C KIF21B HCST C1R FAM161B RGS17 TMBIM4 RASSF4 GABARAPL1 ABCC6 ODAPH ISLR DRP2 FMNL2 PRKAR2B RNMT NDST3 FCRLA FBXO32 TOP6BL PRKCI PAIP2B TUBGCP4 POMT2 BFSP1 PLPPR4 ERBB3 NDFIP1 LRATD1 OLIG2 FDXR RASGRF2 GAL3ST1 ZNF524 APOBEC3C PFN4 MYO1D NPC1 CDK5RAP2 SCRIB HMBOX1 KIF12 SMIM10 NDUFA5 FXYD4 HIP1R NBEA CKLF MTMR10 MAGT1 PEDS1 VPS54 ATP8B3 INPP4A RNASE1 QKI NWD2 CAMSAP1 WRAP73 TBC1D9 CALN1 TCIRG1 SREBF1 C1orf115 CARHSP1 ARHGAP32 EPB41L4B TBX6 PPP1R13L SEMA6A CHADL PTP4A2 TMEM139 BPHL PITPNA COA7 CHAF1B HLA-DPA1 SLC46A1 RDX SNAPIN ASPA GSK3B CYP2S1 EXTL1 ZEB2 ZNF91 PITPNB TPBGL RIMS4 TATDN2 AGAP2 GNRH1 C14orf132 SLC66A3 KDSR KLK5 SGMS2 SETD9 PCDH7 ARRDC4 TBC1D12 TUFT1 GLT8D2 TTC3 ATP6V0E1 HPGD TRIP6 VEZF1 SLC38A12 FAM131A KCNK6 AGER MYO6 MLLT11 TEX14 NEB PLCD3 FBXW4 OLA1 ZNF774 MEF2C CBR1 GPR26 CHMP7 DTHD1 HTR2C ZNF480 CCDC69 MITF TMEM165 GM2A TMEM59 GLT1D1 BRINP1 TF AMER2 IDH3A ADGRB3 ANKRD23 ARHGAP22 EIF4E3 PIP5K1B AGMO IFNA6 FCGRT CMC4 KIAA1958 ARHGEF40 NOVA2 H3-5 EPHA6 RPS6KA6 PHLPP1 TRAF3 FRMPD3 KIF3C KRCC1 DNM2 H2AC11 ZCWPW1 MEGF10 ERMN STMN2 WHRN YWHAB FAR2 ITPKA C21orf91 DYRK1A PIP4K2B DAAM2 CNKSR3 RHBDD1 ENO2 FGF12 IRS1 MKKS IL12RB2 CAMTA1 FNTA HLA-E SRGAP3 RASGEF1A PPP3CB RND1 UNC79 NOL4 RNF11 NCR3LG1 ASPHD2 MYH2 ATL3 VTI1A MGME1 NKIRAS1 CDH1 RUSC1 SLAMF6 GALK1 BEND6 GIMAP5 KIRREL2 CTSV TMEM229A PCMT1 SIAH3 WSB2 CRYBG3 AAGAB MEIOB C4B DPF1 TAF6 HPS5 CDH13 TAX1BP3 ARL9 VASP NYAP2 COG1 NAGS PLD1 SUPT4H1 MAPK10 TRIM65 POU2AF1 KCNH8 SH2D6 TWSG1 PLEKHA4 ATF1 LARP7 AP3D1 INPP5B CERS2 CDK11A CXCL10 ARK2C STMND1 TMED1 TSPYL4 NAT1 SLC45A3 ANKK1 MRTFB SASS6 TRIM13 CLOCK CLVS2 MRPL45 METTL23 BTD TNS2 ZNF329 PID1 OTULIN PJA2 GNAQ YPEL5 BTBD10 USP22 UCP2 CAPN9 SPN HNRNPU FAM181B DMRT2 NDE1 PPP1R36 EARS2 NPC1L1 FAM234B USP40 BCL2L12 RNF41 RHOQ RAB3C CFH C10orf62 SREBF2 TMEM17 NHP2 PAK1 ACRBP BRI3BP PSMA5 TJAP1 DYNC1LI2 SLC52A3 HINT1 ITGAL CCDC9B G3BP1 MAG NUAK2 MSX1 SLAIN1 CD200 CA5A GPR37 SERPINA5 CHST14 HLA-DMB KNCN MAP2K7 CDK16 CDKN2A LHPP GLIPR1L2 PPM1B GZMB VSIG4 MARCKSL1 ABCC2 FAM53A CDR2L MT1H TDRKH ABI3 EEF1D EFNB2 CEP68 MVP SLC25A13 ACTR10 KLK6 C11orf87 DDX41 KCTD5 MTHFD1L GABRB2 FCGR2C FGL2 PARP2 ARPP21 CISD1 KIF16B ARID2 TPX2 CD300LF H2AJ VAT1L BTBD16 CCDC102A STOM TMEM106A TMTC4 LRRC63 TMEM273 EPCIP OXR1 ZBTB1 PXDC1 CDS2 SLC5A11 PLIN3 APOBEC3H CAND2 PRR18 CRB2 ABCA8 FBXL17 WDR37 PARP12 UNC5B PARP10 UNC5CL LASP1NB NKX2-2 RAB9A TAF3 ZNF584 RWDD2A CDC42EP2 L3MBTL1 ENTR1 FTL SHC3 ZG16B CACNA1S FMO3 CACNA1G RAD1 PAK5 CCRL2 CHML BRCC3 PMS2 GINS4 UCK2 GRAMD1B NSL1 FAXC MUC7 VPS13C SCIMP ID1 SLIT2 GJC3 YJU2 IL18 NUMA1 DHX34 HIVEP2 IST1 ACTMAP ARHGEF37 ZNF519 PTBP1 ATRAID PNMA1 TTC19 PTPRT ZSCAN9 CHST3 MPC2 ARL3 WDR82 CLK1 TMEM8B HIP1 AKAP3 FAM78B ADPRH RNF13 PPIC PLCXD2 SCIN NTS BMP1 SLC9A7 STYX PPM1E MYH10 SLC15A3 C3orf49 LDLRAP1 PACSIN1 GLTP PDIA4 PRKX DCAF11 PGBD2 PHF19 CHRAC1 ERBIN NLRC5 MACROD2 SOWAHB PADI1 UBQLNL SLCO4C1 NCF1 STEAP1B SEMA4D SOCS4 ZNF93 NREP DTX2 CTSS SPTB C1orf56 TMTC2 SPTLC2 RALGPS1 DLG2 PADI2 SGTB ZNF276 NRXN1 TRIM5 CDC42EP5 AIF1L NXPH1 CNTNAP1 SLC9A9 CC2D1B GGT1 ZDHHC11 TMEM92 TMED10 MAMLD1 VPS26B EVI2B HECTD4 B4GALT1 SYNJ2 TTLL7 ART3 PTGDS SCN8A ADGRL4 DNAH17 IKZF2 OFD1 PTGER3 CCN2 ASCL1 ANXA2R PSTPIP1 ARPC1B GOSR2 ATOH8 TPPP3 CFB NGEF LCN10 NCOA1 MGAT5B MICAL3 VDAC1 PNMA2 MTMR9 TMEM64 RAB35 NR2C2 PREX1 PKD2 PTCRA HOMEZ POM121C CDKN1B TCFL5 NOSTRIN PTPRO AKR1C3 CLK3 APOLD1 USP10 NEDD1 TBX3 VAT1 KRTCAP2 TDRD3 SH3TC2 KCNJ2 SMYD3 DICER1 DUSP3 BNIP3 DYSF KCNJ5 HOXD3 SIMC1 LMAN1 SVOP HIGD1B ZC3H15 KEL NOTCH4 HERPUD1 INPP5D ACAP1 GREM1 CAVIN1 DPH2 PSMB8 NUB1 ORC4 VTA1 AANAT DPP8 FAM168A FUZ DNAJC5 ZBTB12 ANAPC1 CFAP96 MEIS3 SLC7A5 S100B INTS13 KIAA0319 TNPO2 STRIP1 SEMA5B CRTC3 SGK1 HTT MRPL49 GAP43 SLC25A4 PDLIM1 CDH10 CLDN15 METAP1 CACNG2 NXF3 UACA XPNPEP3 LSP1 PLEKHB1 CORO1B MED30 KHNYN NRM FMO4 TAGLN2 RNF166 KCNB1 GLRX3 SPART NUDT5 CHL1 ITGB8 TIPRL SLC4A2 ZNF34 CREBRF PPFIA4 IDS THBS2 ATP8A2 FNDC5 VAMP2 S100A11 GGCT DIAPH1 DNHD1 KCNQ3 DIPK1C TDRD7 CALM1 ILRUN PIR STXBP3 WWC3 CARMIL3 SLC12A2 BIRC5 MARCO IZUMO4 SCAI C14orf93 LPAR1 CCDC169 ZDHHC9 HMG20B PNPT1 ABTB3 SLC37A2 KLRK1 GZMH CDC6 MFAP3L PTPRA TMEM43 PCP4L1 TMEM123 ELF4 SGSM2 RPUSD4 C1orf87 CELF5 DHRS3 DACT1 LRRC4C ADRA2B CHP1 FCSK NKX6-2 TMCO6 SEMA4F RRAGB AARS2 ESAM SYN3 DAD1 RDH5 ZSCAN21 FOLH1 NPBWR1 C1QTNF5 PYCARD NEK9 RIPOR2 IGF1 ELF1 NECAP1 DCX CIAPIN1 ITGA11 CNPPD1 PLXNB3 LDLRAD3 IL10RB KIF1C CD164 MEF2D PRAM1 JADE3 EXOC7 VENTX GAD1 CCDC17 DOCK1 SZT2 MAL2 MBD5 CDK19 SHISAL1 PRELP CENPB KLHL24 MTTP CASP2 SLC16A14 RUNX3 BRCA1 MDH2 KDR LPCAT2 NOM1 KCNS2 ABHD14B B2M A4GALT AGMAT MEGF8 PDE2A ID3 PRMT5 PLPP1 SLC48A1 ZWILCH RAP1GAP RFFL JAM3 MAP1A JAZF1 MAP4K4 CRY2 MDM4 CASKIN2 PRKCZ EIF2D ENG FERRY3 ZNF629 APOL3 PNPO FOXN2 UNC80 STK24 USP25 DAGLA SGPL1 RNF2 RBP7 OTUD7B NRGN ADGRL1 CHIC2 CYP2J2 PKN3 DOK6 PRRC2B HAPLN2 TOMM40L RCBTB1 PYHIN1 CSF1 TMEM31 PAM UBE2V2 EBNA1BP2 MAN2A1 COBL DRD5 PLEKHB2 ADAMTS14 CNRIP1 LIPE UQCRC2 HTR2A AVEN GRIP2 ZNF24 EPB41L1 PHIP TP53INP1 FRAS1 ARHGAP11B HSPBAP1 ANXA9 NIPBL AP2B1 UNC13A ARHGAP20 RAVER1 PPP2R1B GSTP1 TIMM8A LAMP1 CHEK1 CCNC EYS GABRA3 MYL1 NPY5R TP53INP2 HMGCLL1 DPY19L4 MAPK1 HIVEP3 COG4 R3HDM1 MS4A4A ARRDC2 NUP50 ANKRD6 TMOD1 PCDHA9 PRPF38B ZFP57 PPIH CYREN MTFR1 AK2 SYNGAP1 CD74 CD2 GGH PAK3 LHX9 IQSEC2 PACS1 MS4A14 FAM222A GNAL RTKN FSTL5 STARD9 TTF2 CEP15 FANCC UNC13D DYNC1I1 BCAS2 CNPY3 TSPO PLPP2 PPEF1 PPP2R2C HEMK1 CCP110 GNB5 SLC15A4 CHD3 BTBD1 BHMT ORMDL2 CPOX LGALS12 ANKRD40 LRATD2 C1orf21 IFRD2 PRKN PNMA8A CNTN2 WBP11 IFITM1 CDC16 ATP2A1 TALDO1 CNPY4 CDK6 CBX6 CLDN11 FAXDC2 GPR179 ZNF577 GLIPR2 HLA-DPB1 VPS25 C18orf54 FOXJ1 RARRES2 STYK1 ZNF558 PRSS23 NOD2 ACTN4 CACNA1D C2orf80 LYG1 NES PPP5C C20orf202 SLIT3 C10orf105 AGTRAP CEACAM4 GOLGA7 ITGA2 PLEKHG3 DENR CREB3L2 KLHL34 PJA1 PGK1 HLA-A TM9SF1 KCTD18 CAMKK2 RFTN2 GALNTL6 MAN2B1 RBM4B MNMIP1 C19orf18 PTPRN2 HLA-F ATXN7L3B RNF135 KRI1 ZCCHC12 ACP7 TRAF4 BRWD1 STAU2 SPPL2C TMOD2 CLIC4 SEPSECS KIF5B MAX GNG2 SEMA3B TLN1 DCAF6 CDKN2B ZNF382 BAMBI CEP350 PTAR1 NFKBIB GRIA2 MYO16 RPL7L1 CKM CRACD ASTN1 NLRP6 THSD7B CCDC88B DGKB AKT3 FBXO41 LCN6 EXOC6 HSPA14 ARL6IP6 CPAMD8 TUBG2 PXK CDH19 C1QL3 ICE2 TEF SOX10 LRRC4 RAB6B ARL14EP BLOC1S6 LYAR SPAG17 SFXN1 FA2H MYH3 SMARCA4 KLHL29 RP2 TSPAN15 TOPBP1 ARHGEF1 CTNNA3 MCM5 TSPAN8 IFT22 RNF213 CMTM5 UAP1L1 GAB1 LGALS9 SLC8B1 RGCC CDKAL1 EIF4A2 CD48 CD3D DIP2B KIZ TIMM17A SNX20 TOB2 PLLP ARF3 AFF3 LGR5 FKBP3 EPOP TMEM204 ITPKB PGAM4 MTUS1 C12orf43 ITM2A FGFR2 NECAP2 SLITRK5 MTPN VSIR CETN3 NDRG1 DCTN3 FAM107A REST CDC40 SHKBP1 RNF125 ITPRIP TSC22D4 PTPN4 ZNF324 TST CDH8 SLC4A9 KLRC4 UIMC1 DSTN ADGRE1 ARPC2 FOXF1 EVA1C FAM20B CMIP TGIF1 ACP5 PRRG1 CHD7 TGDS GALNT11 MYO15B FAM241B OPALIN DCTPP1 SULT1C2 EOLA2 PAFAH1B1 NCKAP5 CLEC10A RHOV DUOX1 SLC4A1AP WNT9B DPP6 TOR4A EMP3 KCNMA1 TPI1 CFTR S1PR3 CNN1 STAG2 UBE2K PHOSPHO2 TCF25 ACSM1 STS MINDY1 SPIN2A BGN LNP1 PRCD SLC9B2 STON1 IQSEC1 TTK MXI1 GRIP1 PHACTR4 DGKI ZNF544 RENBP SPRYD3 SUGP2 GFAP C1orf198 VRK2 EID2B CAMTA2 CDH7 AATF BTF3L4 DNAH11 UBP1 STYXL1 SNN FCGR2B TRAP1 CAPN13 GPRASP3 TMX1 PATL2 RALB MAGI3 NHERF2 LYL1 ZSCAN16 RBM38 NOTCH1 BCL7C CD79B LYRM9 DNA2 DOCK3 NCAPD2 SYNE3 BAZ2B EXTL3 TBX19 NFE2L2 PCDHA5 CAMK4 DCC PYROXD2 TRIOBP PCED1A COLGALT1 ZFHX4 KLHL41 B3GALNT2 SCN2B POGLUT2 ABTB2 PLEKHH1 RPS6KA1 NCKAP1 MOBP ARAF RAB13 CBFB SFR1 NDOR1 SPACDR HSD3B7 SAMD12 GGT5 CALM3 FAM107B WDR59 MMP24 GSN ZC3H12B LRRIQ1 LASP1 ZC3H4 RAI14 SLC30A9 CLN3 CLEC1A PRKAA2 RGMB ZCCHC17 CFAP54 SUCLA2 ABCA6 C10orf90 KSR2 ASPRV1 PTGIS GPHN PRR5L UBE2E3 SLC25A40 HLA-DQA1 PRDX1 CDH18 SMAP1 CLSPN TMEM87A TMC6 SLC32A1 ATP5F1B PLCL1 ANKRD65 MINAR1 MOB3B RELA PDHX FXYD5 ZNRF1 CHEK2 ATP11A PFKM EFNB1 CLEC5A SETBP1 PAN2 CPQ TYK2 FCGBP AFF2 EEIG2 C1QA MYBL1 FBXL18 NADSYN1 CDC42EP1 AVL9 PAXX MMADHC CDH26 ZMAT2 OTUB2 NAIP DYNLT1 PAK4 PTMA MED24 TSSK3 TMEM144 GDAP1 LGALSL TMEM242 DCTN2 GABRA6 SFSWAP KCND2 TFEB KHDC1L CDK18 TMEM132B SHISA9 H2AC6 CNGA4 NME8 CUEDC1 GUSB HIPK3 ATG16L2 PLOD3 TREM2 SEZ6 MORN4 OXCT1 LHX6 C3AR1 RAB6A IFI27 MTMR1 CDA ORAI3 OXER1 UGT8 GDAP1L1 FAM163B PIAS4 DBNDD2 POPDC1 DES ABI2 EVA1B MVB12B IFNA2 SHTN1 SORBS3 PLEKHD1 PSMB9 UBFD1 ACTA1 GPRASP1 CCDC136 PEX19 CKAP2 ABHD15 FGF13 RIBC1 ACP1 RBFOX2 NEURL1B MFSD2A MTURN YPEL1 GTF2H1 CACNA1B TRPV1 SERTAD3 IGFBPL1 SFT2D1 LYZ MAP6D1 GALNT15 TNFRSF11B TOLLIP NTN5 CLEC9A S1PR5 CD58 MGST2 TNNI1 SOX18 SAP25 ROCK1 NDRG3 CLSTN1 CPNE5 HTR3B ITPRID2 SHC4 PCDHAC2 STRBP CREB3L4 C3orf80 OCLN TASP1 SERPINB1 INCENP CFI ADAM15 ZCCHC24 LSM14A C16orf54 CDKN2C ATAD3C ATMIN TEX261 MS4A6A RAB9B PAK6 PKD1L2 DDB2 PDPK1 MYH7B PLAAT3 FAT2 CERS6 ATF7 FAM168B SIPA1 ARHGEF33 AGBL4 MRPL35 MS4A4E SIDT1 CYB5R2 ATRNL1 SEPHS2 PITPNM3 PDE1C WDR12 LRRC7 GSDMD REEP3 LAMB2 ITGB4 SNX22 LILRB2 PLCL2 GJB1 CYRIA TLDC2 PLAAT4 ATXN7L3 PRELID2 ZNF879 TULP3 NFATC1 CLEC2B TMEM179B SLC39A11 KIF3B ABHD3 WIPF1 HYAL2 NPC2 EFNB3 RSL24D1 MUSK ICA1L PAQR8 ROM1 TTYH2 MOG BZW2 CNST NRG3 CLEC4E CYTL1 PRICKLE3 TYW2 EFR3B HOXB7 SLFN12 NAGLU SLC44A1 CHI3L2 GPLD1 ATRN NKAP CEACAM1 EIF5B CARD6 B3GALNT1 CMSS1 CRMP1 TP53I13 MAEL NEK5 STOX2 TTC31 HLA-B PHF11 CREB5 TMEM125 CSRP1 ADAM22 SLC25A12 FKBP7 KLHL5 CMTM3 MAL GPR141 NUDT4B MADD SNAPC5 CNN2 GPIHBP1 GRN ATP2B2 TRIM37 CD22 CLCA4 TPRN PLA2G4A DLAT ENPP2 VCF1 DAO THAP9 SUMO3 APBA3 TRMT10B SHISA3 SOCS7 DLD KLHL4 LGALS3BP MAP4 MROH1 KIAA0930 ADAT3 ZNF664 XKR4 PCDHGC5 ATM GRIN2A ALOX15B PAXBP1 POLR3A ABR ATP6V1E1 TMEM178B TMEM169 SYNM SIGLEC8 DIPK2A PCDH19 MYO9B FTSJ3 CEP152 IFITM3 YARS1 PCSK6 POLR3F TSEN54 HRCT1 RRAS SNAP23 PLOD1 DEPDC7 PGPEP1 FAM178B TRIM39 PTTG1IP MTA3 MAGI1 CCL5 TOM1L1 CA2 LLGL2 FRMPD4 TMEM109 JOSD2 TRIM41 RBCK1 PIGP AMIGO1 LRRCC1 CCDC200 SERHL2 AAAS MYH7 TMEM219 DOC2B AP1S1 BBX BAZ1A RNASE3 CLEC7A ATP11C CD81 CDC7 SRPK3 CPA2 MORN3 MOCS1 DST STX1A CENPW MSANTD1 AREL1 DNAJC1 SELL LACTB2 KCNG4 GNG8 TTLL9 DEGS2 ARAP2 CYBC1 SLAMF7 PPP4R4 ACTR3B BRF2 SSH3 MGAT4B ANXA4 SPATA6 NMNAT2 ARHGAP19 SULT1B1 METTL2B CD3E CYBA RAB15 SNX6 TP73 FRRS1L CLCA2 CDK11B ADD2 SOHLH2 IL32 GDPD1 SLC35A4 TRAF1 CTNS NUDCD3 OR7A5 PIK3R5 THEMIS2 NFKBIA SGMS1 SPCS2 B4GALT6 YIF1A MTCH1 SYNGR2 NDEL1 PLA1A TRPV3 QDPR PHF2 ZNF217 LZTS2 TINAGL1 NEURL4 LRRN3 H1-2 CPT1B LRRC8C GLMN ITPR1 RPS27L ACSL1 COMT ASCL5 HPN SLC13A3 SGK3 LIPA PARM1 PPP2R3B FAM110C ARHGEF9 TPM3 TSPOAP1 NPAS2 HLF NINJ2 ZNF215 LIFR KTN1 EBI3 DGAT2 CFAP47 HSD17B4 SPIN3 TLN2 KCNH1 DOCK5 CNDP1 ATP10B CMTM7 COX11 RASGRP3 DRAM1 GNB1 RHBDL2 BRMS1L DAPK2 LCAT PODNL1 C1QTNF6 LRFN1 HIRIP3 CCDC149 ORAI1 ARL6 MYOT STXBP5 HFE CTNNA1 HAUS5 ZNF143 TMEM39A TMEM167B SMPD2 HLA-C HS6ST3 ZNF157 SHROOM4 RCOR2 LAYN SOX8 ALAS1 ARHGEF19 LACC1 DLGAP2 CLMN LANCL2 DSE ATP6V1C1 CXCR2 MYL11 KANK1 GPSM3 CCNI2 APIP NDUFAF4 NOL3 CACNB3 NAA30 NHSL2 AKAP12 PTTG1 TBC1D10C UHRF1 AKIRIN2 GLYR1 ANP32B PDE8A SPAAR CDK20 TMEM98 PPP2R5D MSANTD2 ELOVL7 THADA IARS1 RNASE2 MOAP1 PBX1 ANK2 PPP1R3F FGF1 RAB11FIP2 IP6K3 CHRNA7 POLR1D GIPR KATNB1 LGALS1 RETREG2 TDRD6 S100A4 GMNC EIF4E2 WNK2 TRMT13 INTS9 RAMP3 DERL2 RPL10 HLA-DMA ANXA5 SPMIP5 CDYL2 MYO5A PI4KA SH3TC1 SUSD1 CSTB FOXO4 PIDD1 SESTD1 GUCA1A MIF4GD ZNF600 NCBP3 ZNF461 CRYAB KLHL32 TRIM59 TEPSIN RMND1 CSN1S1 ZNF599 APBA1 DLL1 RYK NIPSNAP1 BST1 SLC35F5 BMAL2 COPS4 GTF2IRD2 AOPEP CYP39A1 ANKRD10 KLF2 CLVS1 MUTYH DIPK2B TMCC3 KIAA1755 NBEAL1 MAFG MCFD2 RNF150 TGFB3 TMEM50B ST6GALNAC2 PSD3 EGFL6 MAP2 DUSP10 TTC7A SLC2A9 HERC6 HSD11B1 HTATIP2 EFHD1 EVI2A HOATZ MBD6 AP3B1 G3BP2 UNC5D SPATS2 KIAA1549L SENP1 NEK7 CHMP3 IKBKB ZNF25 GRIK2 RNF38 C1orf141 YBX1 HEY2 KCNH4 CD163 WWTR1 HMGA1 NPIPB6 GUCY1B1 CEP104 WAS PGGHG IVNS1ABP CRYGS ZNF697 CFL2 PHLDB1 KRT222 C4A ESYT1 HDGFL3 FAM167B RND2 RIMKLA PTPN6 ABL1 LAMA2 LGALS4 ITGB1 NEDD9 ZNF652 TSPAN31 MYRF PCDHGC4 WNT4 CITED2 VSTM2A LRP5 CRTAP TUBB1 NETO2 CLCN2 AKAP19 TREX1 JUP SHROOM1 DLGAP1 CNP TMEM278 LRCH4 PRKCB DBNL CYCS NLRP4 SGF29 ALDH16A1 WNK1 RNF114 VMAC MID1IP1 NEK3 ZBTB37 PTPN7 MTAP RIMS3 ARHGEF10 HNRNPH3 TRPV5 NOL8 ASCC2 ZFPL1 TRIM56 SUN2 SAP30 FAM53B DENND5A PGR CCDC61 TGFB1 PPIP5K1 USP5 RAB3B UNC93B1 LNX1 GRB2 CAVIN2 EDA2R RALY ATCAY LRRC57 TECPR1 SLC6A9 GAB2 MYO1A SYPL1 CTBS PLIN4 ERLN LRRC37B COPS8 HOXD1 GLRA2 SLC12A9 SLC26A9 TCF20 OTUB1 RPS9 IL17RC FCHO1 CRYL1 SH3RF1 SHARPIN COL8A2 PARG ANO9 ACTL6A NPIPB7 CSTA MPST ACOT4 KLRB1 LRRTM4 COPZ1 CIMIP2B RASL11B ABCC12 ZCCHC8 SPIN1 SFTPC FGF14 METTL25B ST6GALNAC3 FRYL PAQR6 SLC16A2 TP53TG5 TCF3 IRF2BP2 GCDH SMOC1 AAMDC WNT8A DNAJC11 C1QB LMO3 KIF19 SLC26A4 ANKMY2 SMIM17 MB ARG2 DLG3 THAP2 CIP2A CNTNAP2 RAP1A TSPAN17 MAD2L1 CLDND1 CCNG1 GNAI2 FBXO34 CR1 LLGL1 AP3M2 NUDT21 CARNS1 PLXNB1 LDHA GNG3 REEP4 LRRC20 FITM1 PRPS1 TBC1D2 GPAT2 RTF1 AHI1 CHRM4 GAPT PPP2R2B AQP1 COL9A3 LEAP2 DPYD PPP1R14A MYL2 CALCRL FANCA ZYG11B CD82 ZNF675 MCM7 PSMD7 RHOG EDA TOMM70 TMEM38B RAB27B ANTXRL AZGP1 GSTA4 TMPO PURB DLG4 TBC1D15 HRH2 ZWINT RIPK4 LRRC1 MAP3K8 GYPC AJUBA PAX2 GINM1 C5 RNF187 CARD8 SMTNL1 NLE1 CERCAM FBXO11 SZRD1 ZSWIM6 CCDC81 ELOC IPO9 MOCS2 WASF2 KIF18A SOX1 RASSF2 TTC7B NUPR1 B3GNT9 GEMIN4 BLTP2 ACOT8 IL3RA DDX25 SLC35B2 TRPM6 NT5DC2 MYLK4 IRF2 TENM2 MED11 CLIP3 BCAS1 SCAMP2 CLDN5 DCTN5 COPZ2 IGSF3 GPR157 ALDH3B1 TYMS LMTK2 SLC4A10 CRCP SLC8A3 BOK RAB11FIP5 GPRC5B PTPRCAP P3H1 NDUFS1 SORBS2 TMEM35B SH2D1A CXCL1 FAM81A EPHA10 MBP P2RX7 TTLL4 PHLPP2 CADM4 HENMT1 FNBP1 MSR1 AMOTL2 ARRB1 CTDSP1 PFN2 RLN2 CFAP53 MMS22L NIPAL4 CLDN7 PARP4 PHKA2 XIRP2 CTSW CAMK1D ZHX2 CPS1 TIMCC RAPGEF3 ATP9A SERPINB6 CEP97 COL9A2 RPS6 HMSD TRIP11 CD9 AMPD2 SLC1A7 FOXJ3 ARHGDIB XPC HSD17B3 ARHGAP4 REEP5 ZCCHC18 STUM SAGE1 ODAD1 TMEM235 VWDE ADCY1 CIDEA GLDN UNK MFNG HECW1 PAOX BTRC ANKRD30B UBQLN1 FPR3 SLTM LTF SSX2IP PIK3CB CCDC85A KIF27 GABRQ KPNA2 CDK2AP2 KHK CT45A5 PDE6B TMC7 USP54 GGA1 PITRM1 PMP22 ATXN10 FRMD4B SLC38A10 CACNB2 THRB PIEZO2 RAD51C WDR17 PLEKHF1 BMAL1 SYT17 ELOVL1 GBP2 TXNDC5 IQCK MAP2K5 PTHLH MAP3K11 TSGA10 FRMD5 RASAL2 ZBTB7B SLC25A1 CARD16 IQCN C1orf162 SOBP ADRA2A CPM UBE2V1 FBXL4 LDB1 KALRN EPHB6 ADGRB2 ANLN ABCD4 ZNF441 COA1 RBPJ DZIP1 MTUS2 MYL12A TARBP1 GET3 FGR ABCA2 CAPN3 ACACA SMAD6 AFMID PRF1 BMF ZC3H10 CXCL11 VAMP3 RTN1 PCDHAC1 AKAP5 DAB1 TMEM185A APOD ARFGEF1 PIP4K2A GARRE1 TMEM140 IRF3 COXFA4L2 ZFP69B SMARCA2 TIMELESS RGS7BP IL7R ADAR TMEM63A LITAF HDAC1 DBR1 RSU1 SH2D5 GPR62 SPATA9 ECE1 KCNMB3 ATG4C SMIM5 KCNQ1 SIRT7 ARSA SLC35D2 ZNHIT6 DTX1 PCDH1 INSR PCK1 SMPX SELENOP PRKCQ TRAPPC6B MKRN3 VKORC1L1 MRPS35 PCNX2 COL4A5 PKIA PBX3 POLD1 KIF6 PANK2 DOK1 SAE1 STAT5A MT-ND5 SPTBN2 SSR1 NSRP1 NELL1 CCNE1 DPEP2 PROCA1 EPS8L2 SPTAN1 HTR1A XPO7 TOMM20 KLHL13 CARD14 ACKR2 GPS2 LETMD1 MYCBP2 LSS HPCAL4 DNAJC7 SLC35E1 ZNF536 C1orf216 EFS TCF12 EFNA4 BAZ1B MRPL37 LRP2 CIMAP1B TMEM37 ROBO2 HNRNPUL1 CCDC177 ANKRD16 BEST1 PKNOX2 SNAP47 C2orf68 SLC27A1 KIF13B SYNGR1 AMN1 SIRT2 LAMP2 ZBED6 TMEM150A HYAL1 N4BP3 PYCR2 HHATL CAMK2D WDR81 OTUD5 HIPK2 ZBTB42 MLIP NEGR1 RPH3AL OSBPL10 MARK4 PRSS12 CROCC SNRNP35 SYDE1 PPP2R5E CYP27A1 MITD1 RGS6 TJP1 RDH16 DCAF12L2 ARAP1 RUFY1 PI16 CASC3 PI4K2B NUP62CL MYT1L VWF CEP170B FSTL4 RFK DLEC1 PCBP1 CHKA NISCH SP110 MIA KCNQ2 ARHGEF11 GPR35 NASP IL2RG SGIP1 SLC17A9 RGS8 NIT2 PLP1 CAMK2N1 BLTP3B CCNA2 TRIM32 LRRC73 RPGR MAPK9 MEF2B ITFG1 TNNC1 BCL7A KLF15 TNIP2 ZNF22 NICN1 HDAC11 AREG AP4S1 OLIG1 IL16 PHYKPL HSPA2

Column: 41598_2019_42485_MOESM2_ESM.xlsx-Sheet1-Unnamed_6
Caption: GEO**2**  Dataset 1
Genes (210): IGFBP3 MTRES1 TIFA TECRL IFITM10 DNM1 IRX5 SACK1H COLQ POLH FMOD TRIM69 CSRP2 HAPLN1 MT1G PDE11A MED12L ITIH1 SUMO1 RPP25L COA6 APOBEC2 SLC45A2 MUC22 PPDPFL AEBP1 MYO1D SCGB3A2 UBE2E3 TGFB1I1 RADX NFXL1 FAT2 ATXN7L3B SPATA18 XPC ISOC1 RTRAF RPA3 THAP2 ENO2 MCF2L2 KLHL29 IL6 PHC3 PDE3A GRAMD1C LTBP2 PRDX1 TXNL1 MICA C5orf46 TRMT10A CHMP4C ARHGAP1 IGFN1 CFAP251 MEGF10 ARPC1A REN RBFOX1 MRPL30 DNAH1 TENM1 HEYL PODNL1 CCL23 KLHL41 EPS8L2 EMC3 PCMT1 SRRM1 SIX1 ETFRF1 SBK1 COPS5 PLEKHH2 FIBIN C1orf115 RTL3 RHBDF1 PPM1E ZMAT3 RUBCN SH3KBP1 CA5B HSBP1 XG ASPN ETV4 ABHD17C TMEM230 MET EPHA6 RPP30 ADAM23 SRXN1 NOX4 HTR2A SMTNL1 MRPS17 CFAP61 TRIM22 ANKRD33B SUB1 RPF1 PCDH10 OR51E2 MTERF3 SLC16A14 HPCAL4 CAPN3 RAB10 SPIN4 CDCP2 AGAP9 EDIL3 SUCNR1 SLC16A11 EGF RASSF10 LOX CRIPT ANGPTL5 KLHL7 C7orf25 CALCA GSDMC TUSC3 SLC39A13 TSLIG3B PPP1CC MFAP2 PHLDB1 PTCHD4 CD5L ITGBL1 GDF15 VTA1 TLDC2 PHF8 RBM18 RUNX2 GTPBP8 CCL26 OCIAD2 FKBP3 BGN RAPSN RASA3 C2orf15 COL8A2 RBM11 CDCA3 NPPB P3H3 ZW10 AIRE RTCA SACK1F ZNF676 EDA2R KLHL15 TMEM242 MUSK GNB3 UBA3 HINT1 REPS2 MTMR3 HSD17B14 PRELP CTH LIPH SRP9 PPP2R2C THBS2 ADAMTS6 DPF1 PENK ATP1B4 MEI1 TPRKB UBE2A NDUFAF1 F2RL1 DDB2 ANGPTL6 NDUFC2 EPHA2 PHF21B ABTB3 PPEF1 F2R HTRA1 PLEKHA7 ELOC TSPAN31 UNC80 ADCY2 ACTR3C SSBP1 GLIS1 CYB5D1 ARHGAP22 PHLDA3 CCL28 KY SLFN13 ATP2B2
